Paper: PMC9260689
Gene lists read by software from the paper's tables and supplementary files (Rummagene). Names were converted to human gene symbols, whatever the organism studied; row order is not kept.

Column: fvets-09-921406.nxml--Unnamed_0
Caption: 60°C for 30 s. All primers used for PCR amplification are shown in the **Table 2**  Primers list for qRT-PCRRN18sEIF1ADPPA2ZSCAN4DNMT1ODC1NOS3GLUD1OATASS1
Genes (8): GLUD1 ODC1 DPPA2 NOS3 ZSCAN4 OAT ASS1 DNMT1
